Paper: PMC9886283 (part 227 of 238)
Gene lists read by software from the paper's tables and supplementary files (Rummagene). Names were converted to human gene symbols, whatever the organism studied; row order is not kept.

Column: Table1.XLSX-target_module_dn_symbol-Unnamed_200
Caption: Click here for additional data file
Genes (2494): A4GALT AACS AAGAB AAK1 AAMP ABAT ABCB6 ABCC10 ABCD2 ABCD3 ABCE1 ABCF3 ABHD17A ABHD6 ABI2 ABT1 ABTB2 ACADL ACADVL ACAT1 ACD ACE ACKR3 ACKR4 ACLY ACO2 ACOT11 ACP1 ACSL3 ACSL5 ACSM3 ACTB ACTL6B ACTN1 ACTR8 ACVRL1 ADAM22 ADAMTS2 ADAMTS6 ADAMTSL4 ADCY6 ADCY7 ADGRA3 ADGRF5 ADGRG2 ADGRL1 ADGRL2 ADGRL4 ADIPOR1 ADM ADNP ADO ADRM1 AFDN AFG3L2 AGA AGFG2 AGK AGPAT1 AHDC1 AHI1 AIDA AIFM1 AIMP2 AIP AKAP1 AKAP10 AKAP13 AKAP3 AKAP5 AKAP7 AKAP9 AKR1A1 AKR1B1 AKR7A2 AKT1 ALDH18A1 ALDH1A1 ALDH1A2 ALDH1B1 ALDH2 ALDH3A1 ALDH6A1 ALDOA ALG3 AMOT AMPD1 ANAPC15 ANAPC2 ANAPC5 ANK1 ANKFY1 ANKRD1 ANKRD10 ANKRD17 ANKRD36 ANKRD6 ANO2 ANO3 ANOS1 ANP32B ANP32E ANXA10 AP2M1 AP4E1 AP4S1 APLP2 APOBEC3G APOBR APOL1 APOL3 APOL6 APPBP2 APPL1 APRT AQP1 ARAF ARAP3 ARCN1 ARF3 ARF4 ARF5 ARF6 ARHGAP19 ARHGAP22 ARHGAP32 ARHGAP35 ARHGEF17 ARHGEF7 ARID5A ARIH2 ARK2N ARL15 ARL2 ARL4D ARL6IP1 ARL6IP5 ARMC9 ARMCX1 ARMCX4 ARNT ARNT2 ARPC1B ARPC5 ARPC5L ARPP19 ART4 ASAP3 ASB1 ASB13 ASB8 ASCC3 ASF1B ASH1L ASIC3 ASPM ASPN ASS1 ATAD5 ATF1 ATF4 ATF6 ATG3 ATG4A ATMIN ATN1 ATOX1 ATP10B ATP10D ATP13A2 ATP1A1 ATP1B2 ATP2B2 ATP5F1E ATP5IF1 ATP5MC1 ATP5MC2 ATP5MF ATP5PB ATP6V1D ATP7A ATP8B2 ATPAF2 ATRNL1 ATRX AUH AURKA AURKAIP1 AURKB AVL9 AVPR1A B3GALT2 B3GAT3 B3GNT4 B4GAT1 BACH1 BASP1 BATF3 BAZ1A BAZ2A BBS9 BCAT2 BCKDHB BCKDK BCL2L11 BCL7A BCL7B BCORL1 BDH2 BECN1 BEST1 BGN BHLHE40 BICRA BIRC5 BLK BLMH BLVRA BLVRB BMI1 BMS1 BNC1 BNIP3L BPNT2 BRCA1 BRD1 BRD2 BRD3 BRD7 BRD8 BRF1 BRMS1 BRSK2 BST2 BTG2 BTN3A3 BUB1 BUB1B BUB3 BUD23 BZW1 C12orf43 C1D C1GALT1C1 C1QL1 C1RL C1S C1orf54 C2CD5 C3orf18 C5AR1 C8orf33 C9orf78 CA12 CA2 CA4 CAB39 CABP1 CACNA1H CACNA2D1 CACNA2D2 CACNG2 CACNG4 CACYBP CAD CADM3 CALCOCO1 CALCRL CALHM2 CALM3 CALU CAMK1G CAMK4 CAPN11 CAPN3 CAPNS1 CAPRIN2 CAPZB CARD10 CARD14 CARM1 CASK CASP1 CASP2 CASP6 CASP7 CASQ2 CBFB CBS CBX1 CBX5 CCDC102B CCDC134 CCDC57 CCDC86 CCHCR1 CCIN CCKBR CCL21 CCN1 CCN5 CCNA2 CCND1 CCNF CCNG2 CCNJL CCT2 CCT4 CCT5 CCT6A CCT7 CD14 CD151 CD164 CD19 CD226 CD248 CD27 CD2AP CD44 CD6 CD68 CD72 CD74 CD81 CD86 CDC123 CDC14A CDC25B CDC34 CDC42 CDC42EP4 CDC45 CDCA3 CDCA4 CDCA8 CDH22 CDH9 CDK1 CDK2 CDK2AP1 CDK4 CDK5RAP3 CDK7 CDKAL1 CDKL1 CDKN1A CDKN1B CDKN3 CDR2L CDS2 CDT1 CEBPB CEBPD CEBPZ CELF3 CELSR2 CEMIP2 CENPB CENPF CENPM CENPN CENPU CEP131 CEP170 CEP55 CEP97 CERS6 CERT1 CETN2 CETN3 CFAP20 CFAP46 CFAP74 CHAF1B CHCHD3 CHD1 CHD9 CHERP CHMP4A CHMP5 CHPF2 CHPT1 CHRNA10 CHSY1 CIAO2B CIAO3 CIRBP CIRSR CIT CKAP2 CKAP4 CKS1B CLCA4 CLCN7 CLDN3 CLEC10A CLEC16A CLEC1A CLIC2 CLIP2 CLIP3 CLN3 CLPB CLPP CLSTN1 CLTC CMA1 CMAS CMKLR1 CNKSR2 CNOT6 CNOT7 CNOT9 CNP CNR2 CNTNAP1 COA1 COA3 COASY COBLL1 COG5 COL14A1 COL15A1 COL1A1 COL21A1 COL3A1 COL4A1 COL6A1 COL8A2 COL9A1 COL9A2 COLEC12 COLGALT1 COMMD3 COMMD4 COMMD9 COMP COPA COPB1 COPE COPG1 COPS2 COPS3 COPS4 COPS6 COQ10B COQ2 COQ3 COTL1 COX15 COX17 COX4I1 COX5A COX6A1 COX6B1 COX6C COX7A2 COX7B COX8A CPA4 CPD CPE CPNE3 CPSF6 CPT1A CPVL CRABP2 CRB1 CREB3L2 CREBBP CREG1 CRH CROT CRYL1 CSE1L CSNK1A1 CSRNP2 CSRP1 CST3 CSTF1 CSTF2 CTC1 CTDNEP1 CTNNA1 CTNNAL1 CTNNBIP1 CTNND1 CTSC CTSG CTSL CUBN CUTA CWF19L1 CXADR CXCR4 CYB561 CYB5R3 CYBB CYC1 CYCS CYFIP2 CYP2D6 CYP4F11 CYP7A1 CYP7B1 CYTIP DAD1 DAG1 DAGLA DALRD3 DAPP1 DAZAP2 DBF4 DBI DBN1 DBR1 DCAF1 DCAF10 DCLK2 DCLRE1C DCP1A DCPH1 DCPS DCTD DCTN3 DCTN6 DCXR DDAH1 DDAH2 DDB2 DDIT4 DDOST DDX1 DDX18 DDX39A DDX41 DDX46 DDX50 DDX56 DECR1 DEDD DEFB1 DELE1 DENND1A DENND5B DENND6B DENR DEPDC5 DEPTOR DERA DET1 DFFB DGAT1 DGCR2 DHCR7 DHRS11 DHRS12 DHTKD1 DHX15 DHX16 DIAPH2 DIO3 DIPK1A DIPK2B DKC1 DKK3 DLD DLEC1 DLG2 DLG3 DLG4 DLGAP5 DLK2 DLST DMD DMPK DNAI4 DNAJA1 DNAJC7 DNAJC8 DNAJC9 DNM1L DNM2 DNM3 DNPEP DOCK4 DOK2 DOK3 DOK5 DOP1B DPH2 DPH5 DPM2 DPYSL4 DRC3 DRC9 DSC3 DSCC1 DSN1 DSP DTX3 DTYMK DUOX1 DUSP11 DUSP2 DUSP22 DUSP26 DUSP3 DUSP4 DUT DVL2 DYNC1H1 DYNC1I2 DYNLL1 DYNLRB1 E2F3 EBP ECHDC3 ECHS1 ECT2 EDF1 EDN1 EEF1A1 EEF1B2 EFCAB11 EFCAB14 EFEMP1 EFNB2 EFS EHD1 EHHADH EIF3B EIF3E EIF3F EIF3G EIF3H EIF3I EIF3K EIF3L EIF4A1 EIF4B EIF4EBP1 EIF4ENIF1 EIF4G3 EIF5 EIF5A2 ELAVL1 ELAVL2 ELF1 ELF5 ELK1 ELK3 ELN ELOVL2 ELOVL5 ELOVL6 EMC1 EMC6 EMC7 EML1 ENO1 ENOPH1 ENOSF1 ENOX1 ENTR1 ENTREP3 ENY2 EOLA2 EP400 EPHA1 EPHA5 EPHB1 EPHB2 EPHB6 EPHX2 EPPK1 EPRS1 ERCC1 ERCC6L ERG ERLIN1 ERLIN2 ERN1 ERO1B ESPL1 ESR1 ESRRG ESYT1 ETF1 EVA1B EVC EVI5 EXO1 EXOSC2 EXOSC5 EXOSC9 EXT1 EXT2 EXTL1 F12 F2R F3 FA2H FADD FAM110D FAM114A1 FAM13B FAM149B1 FAM163A FAM222B FAM3A FAM50A FAM8A1 FANCA FANCI FAS FASTKD1 FASTKD4 FBL FBLN1 FBN2 FBXL18 FBXL4 FBXL6 FBXO11 FBXO34 FBXO7 FBXW2 FCGR2B FCMR FCN1 FECH FERMT2 FES FEZF2 FFAR3 FGF12 FGF14 FGF5 FGFR2 FGFR3 FHL2 FHOD3 FIG4 FIRRM FIS1 FKBP1A FKBP3 FLCN FLNA FLOT2 FLRT2 FLT3LG FN3KRP FOLR1 FOXA2 FOXC1 FOXF2 FOXG1 FOXJ2 FOXJ3 FOXM1 FOXO1 FPR1 FRMPD1 FSCN1 FST FSTL1 FUS FUT1 FXN FYN FZD1 FZD6 G3BP1 G6PC3 G6PD GAB1 GABARAPL1 GABARAPL2 GABPA GABRD GAD1 GADD45A GADD45GIP1 GAL3ST4 GALE GALK2 GALNT1 GALT GAMT GAR1 GAS6 GAS7 GBX2 GCDH GCK GDAP2 GDF10 GDI2 GET3 GFOD2 GFRA2 GFUS GGNBP2 GGT5 GIMAP6 GINS1 GIPC1 GIT2 GJA5 GLB1L GLDC GLIPR1 GLRX3 GLS GLT8D1 GLT8D2 GMPPA GNAI2 GNAO1 GNAS GNB2 GNB5 GNG13 GNPAT GNPDA1 GNRH1 GOLGA1 GOLGA3 GOLGA5 GOLGA7 GOLPH3 GOT2 GPATCH2L GPATCH3 GPBP1L1 GPC4 GPLD1 GPM6A GPN1 GPN3 GPR19 GPR3 GPRC5A GPSM2 GPSM3 GPX1 GRAMD1C GRB14 GRIN1 GRK2 GRK3 GRK4 GRN GRPEL1 GRSF1 GSDMB GSDMD GSK3B GSPT1 GSTM5 GTF2F1 GTF2F2 GTSE1 GYG2 GZMH GZMK GZMM H2AJ H2BC11 H2BC5 HACD2 HAND2 HAPLN2 HARS1 HAUS4 HAX1 HBP1 HCFC1 HCK HDAC2 HDDC2 HDHD3 HEATR1 HECA HELLS HEMK1 HEMK2 HEPH HERC3 HES2 HEXA HIGD1A HILPDA HINFP HJURP HLA-DQA1 HLA-DQB2 HLCS HMCES HMG20B HMGA1 HMGB1 HMGB3 HMGCS1 HMGN2 HMMR HNRNPA2B1 HNRNPA3 HNRNPC HNRNPD HNRNPDL HNRNPF HNRNPK HNRNPL HNRNPM HNRNPU HNRNPUL1 HOPX HOXA3 HOXB2 HOXB3 HOXB5 HOXC6 HPCAL1 HPF1 HPN HPR HPRT1 HPSE2 HRH3 HRK HROB HSD11B1 HSD17B11 HSDL2 HSF2 HSP90AA1 HSP90B1 HSPA12A HSPA4L HSPA9 HSPB1 HSPB3 HSPBP1 HSPD1 HSPE1 HYAL1 HYOU1 IARS1 ICAM2 ICAM3 ICAM4 ICAM5 ICE1 IDH3B IDH3G IFITM2 IFITM3 IFNAR1 IFRD2 IFT27 IGF2BP3 IGFBP4 IGFBP6 IGFBP7 IGSF9B IKBKG IKZF2 IKZF3 IL18RAP IL1A IL1RN IL22RA1 IL23A IL27RA IL2RA IL6ST ILKAP IMPA2 IMPDH1 IMPDH2 INCENP INSR INTS12 INTS13 INTS7 IP6K1 IPCEF1 IPO5 IQCB1 IQCE IRAK3 IRF1 IST1 ITGA1 ITGA10 ITGA8 ITGAL ITGAM ITGAX ITGB1BP1 ITGB3BP ITM2A ITM2B ITPK1 ITPKB ITPRID2 JADE1 JADE2 JADE3 JCAD JMJD6 JUND JUP KALRN KANSL1L KANSL2 KAT6A KATNIP KAZALD1 KCNA1 KCNAB2 KCNC4 KCND1 KCNE4 KCNH6 KCNIP2 KCNJ2 KCNJ3 KCNJ6 KCNK15 KCNN4 KCNS3 KCTD12 KCTD2 KCTD9 KDELR2 KDM1A KDM2A KDM4B KDM4D KDM6A KDR KEAP1 KHDC4 KHDRBS1 KIAA0930 KIAA1549L KIF15 KIF17 KIF1A KIF20A KIF20B KIF22 KIF23 KIF2A KIF2C KIF3B KIF4A KIFBP KITLG KL KLC1 KLF10 KLF3 KLF8 KLHL22 KLHL4 KLK1 KLK12 KLRC3 KLRF1 KLRG1 KMT5A KNL1 KNOP1 KNTC1 KPNA1 KPNA2 KPNA5 KRABD4 KRAS KRT31 KRT6B KRT7 KRT76 LAGE3 LAMA4 LAMB4 LAMC1 LAMP5 LAMTOR2 LAMTOR3 LANCL1 LARP1 LARP4 LARP4B LARS2 LBR LDAF1 LDHA LDLRAP1 LEF1 LEP LETMD1 LGALS1 LGMN LHFPL2 LIAS LILRA5 LILRB4 LILRB5 LIMD1 LIN37 LLGL1 LMBR1L LMCD1 LMNB1 LMOD1 LNPEP LONP1 LOX LPAR1 LPGAT1 LPXN LRCH4 LRFN3 LRP10 LRP12 LRP1B LRP2 LRP3 LRRC15 LRRC2 LRRC49 LRRC59 LSM14A LSM2 LSM3 LSM4 LSM5 LSS LTA4H LTB4R LUC7L LY75 LYPLA1 LYRM2 LYRM4 LZTR1 MACO1 MACROD1 MAD2L1 MAD2L1BP MAGED1 MAGED2 MAGOHB MAGT1 MAK16 MAP2 MAP2K1 MAP2K2 MAP2K3 MAP3K13 MAP3K4 MAP4K4 MAP7D1 MAP9 MAPK8IP2 MAPK9 MAPRE1 MAST1 MAT2A MATN1 MAX MBNL1 MBTPS2 MC4R MCAT MCF2 MCM3 MCM6 MCM7 MCRS1 MDFIC MDK MDM4 MEAK7 MECP2 MED14 MED15 MED17 MED20 MED7 MEPCE MEST METAP1 METTL16 METTL2B METTL4 MFF MFNG MFSD6 MGAT4C MGST3 MIA2 MIA3 MICAL2 MICU2 MID1IP1 MIF MIS18BP1 MKI67 MLEC MLF1 MLLT11 MLXIPL MMACHC MMD MMP19 MMP24 MMP28 MN1 MNX1 MOB1A MOCS1 MOCS2 MORC3 MPDZ MPHOSPH10 MPHOSPH9 MPP2 MPRIP MPZL1 MPZL2 MRAS MRFAP1L1 MRNIP MROH7 MRPL12 MRPL13 MRPL15 MRPL17 MRPL19 MRPL20 MRPL23 MRPL42 MRPL58 MRPS11 MRPS16 MRPS2 MRPS22 MRPS27 MRPS28 MRPS30 MRPS33 MRPS7 MRS2 MRTFB MS4A2 MSH2 MSH3 MSH6 MST1 MT2A MTCH2 MTDH MTFR1 MTHFD1 MTHFD2 MTHFS MTM1 MTMR1 MTMR2 MTMR4 MTMR6 MTPAP MTR MTUS1 MUL1 MVP MXD3 MXD4 MXRA8 MYBPH MYC MYCBP MYO16 MYO1C MYO1D MYO6 MYOZ1 MYOZ2 NAGA NAGPA NAIP NAMPT NAP1L4 NAPA NAPG NASP NAT1 NAT9 NBEA NBN NBR1 NCAM1 NCAPG2 NCAPH2 NCBP2 NCF4 NCK2 NCOA6 NCOR2 NCS1 NDN NDRG3 NDST3 NDUFA1 NDUFA3 NDUFA6 NDUFA8 NDUFAF3 NDUFB1 NDUFC1 NDUFS6 NDUFS8 NEIL3 NEK2 NEK3 NEK4 NELFB NELFCD NELL2 NENF NET1 NEU1 NEUROD2 NEUROD6 NFE2L2 NFIC NFIX NFKB1 NFKBIA NFS1 NFYC NGF NHERF1 NHERF2 NHLH2 NHP2 NID1 NIPSNAP1 NIPSNAP3B NIT1 NIT2 NKX3-1 NLE1 NMB NMD3 NMI NMT1 NOAZFP NOC3L NOL11 NOL12 NOL8 NOLC1 NONO NOP16 NOSIP NOTCH4 NOX4 NPAT NPC1 NPC2 NPEPPS NPM3 NPTN NQO2 NR0B2 NR2F1 NR2F6 NR6A1 NRBF2 NRCAM NRIP3 NRL NRXN2 NSA2 NSMCE4A NT5C NUCKS1 NUDC NUDCD3 NUDT1 NUDT9 NUMA1 NUP107 NUP160 NUP188 NUP214 NUP43 NUP50 NUP62 NUP93 NUSAP1 NXF1 NXPH3 NXT1 NXT2 OARD1 OCEL1 OGDH OGFOD1 OGT OLA1 OLFML2A OLFML3 OLIG2 OPRL1 OR10H3 ORAI2 ORAI3 ORC2 ORC3 ORC5 OS9 OSBPL10 OSBPL2 OSER1 OSGIN1 OSGIN2 OTUD3 OXA1L OXLD1 OXSM OXSR1 OXTR P2RX4 P2RX7 P4HA1 PA2G4 PABPC1 PACC1 PAFAH1B3 PAICS PAK4 PAK5 PALMD PALS1 PAM PAN2 PAOX PAPOLG PAPSS2 PAQR6 PARD6A PARG PARK7 PARP11 PARP16 PARP2 PATJ PATZ1 PAX6 PBX3 PCBD1 PCBP2 PCDH1 PCDH12 PCDHA9 PCF11 PCK1 PCLO PCM1 PCMT1 PCNX1 PCNX2 PCTP PCYT1A PCYT2 PDAP1 PDCD2 PDCD4 PDCD6IP PDE1B PDE5A PDE6B PDE6D PDE7B PDGFB PDGFRL PDIA2 PDIA4 PDLIM5 PDPR PDSS2 PDZRN3 PEBP1 PEG3 PELI2 PERP PES1 PEX12 PEX13 PEX5L PFDN5 PFKL PFKP PGAM1 PGAP2 PGD PGGHG PGLYRP4 PGM5 PGRMC1 PHB1 PHF11 PHF20L1 PHGDH PHKB PHLDA3 PHYH PI4KB PIAS1 PIAS2 PICALM PICK1 PIGA PIGG PIGO PIGQ PIGT PIK3C3 PIK3CA PIK3CG PIP4K2A PIP4K2B PIR PISD PITPNA PITRM1 PITX2 PJA2 PKMYT1 PKN1 PKP3 PKP4 PLA2G4A PLAUR PLCB3 PLCB4 PLCL1 PLCL2 PLCXD1 PLD2 PLEKHA5 PLEKHA6 PLEKHH3 PLEKHO2 PLIN1 PLK1 PLK2 PLP2 PLPBP PLPP3 PLSCR1 PLXNA1 PLXNB2 PMAIP1 PMP2 PMPCB PNISR PNKP PNMA2 PNPLA2 PNPLA3 POFUT2 POLA1 POLA2 POLB POLD1 POLD2 POLD3 POLE POLE2 POLE3 POLG2 POLL POLQ POLR1C POLR2A POLR2D POLR2G POLR2H POLR2I POLR2L POLR3D POLR3G POLR3K POMP PON3 POP4 POP5 POP7 POSTN POT1 POU2F2 PPA2 PPCS PPIA PPIB PPIC PPID PPIE PPP1CA PPP1CB PPP1R12B PPP1R14B PPP1R26 PPP1R3A PPP1R7 PPP2R1B PPP2R2A PPP2R3A PPP2R3C PPP4C PRAMEF10 PRCC PRDM1 PRDX1 PRDX3 PRDX4 PRELID3A PREP PRF1 PRICKLE3 PRIM1 PRKAB2 PRKACA PRKAR1A PRKAR2A PRKCSH PRKG1 PRKN PRLR PRMT2 PRMT5 PROCR PROM1 PRPF18 PRPF3 PRPF31 PRPF4 PRPSAP2 PRR13 PRRG2 PRSS23 PRUNE2 PSAP PSAT1 PSD PSEN1 PSKH1 PSMA3 PSMA7 PSMB2 PSMB5 PSMB8 PSMB9 PSMC1 PSMC2 PSMC3IP PSMC6 PSMD1 PSMD11 PSMD12 PSMD13 PSMD14 PSMD4 PSMD9 PSME1 PSME2 PSME3 PSMG1 PSMG2 PSTPIP2 PTBP1 PTCD3 PTER PTGER4 PTGIR PTGS1 PTK2B PTK6 PTMA PTMS PTP4A2 PTPA PTPN2 PTPN7 PTPRH PTPRN PTPRO PTPRT PTPRU PTTG1 PTX3 PUF60 PURA PWP2 PXMP2 PYCR1 PYGL PYGM PYROXD1 R3HCC1L R3HDM1 RAB11A RAB11FIP1 RAB11FIP2 RAB25 RAB32 RAB33B RAB3A RAB3D RAB4A RAB4B RAB5A RABAC1 RABEP2 RABIF RAC1 RAC2 RACGAP1 RACK1 RAD21 RAD51AP1 RAD52 RAE1 RAF1 RAMP2 RANBP17 RANBP6 RAPGEFL1 RARA RASL10A RASSF1 RASSF4 RASSF8 RBBP8 RBCK1 RBFOX2 RBM10 RBM12B RBM14 RBM15B RBM23 RBM25 RBM28 RBM4 RBM42 RBM47 RBMS3 RBPMS RCHY1 RCOR1 RDH11 RDH5 REC8 RECQL5 REEP4 RELB REPIN1 RERE RETREG3 RFC2 RFC4 RFNG RFPL2 RFX3 RGCC RGP1 RGS13 RGS4 RHBDD3 RHEB RHOBTB2 RHOF RIMBP2 RIN3 RIOX2 RIPK1 RIPOR2 RIT2 RLIG1 RMDN3 RNASE1 RNASE6 RNF11 RNF115 RNF138 RNF170 RNF19B RNF220 RNF34 RNF4 RNF43 RNF6 RNF7 RNFT2 RNPEP RNPEPL1 RNPS1 ROGDI RORC RP2 RPAP3 RPIA RPL13A RPL14 RPL15 RPL17 RPL18 RPL19 RPL22 RPL23A RPL24 RPL26L1 RPL27 RPL27A RPL29 RPL31 RPL32 RPL35 RPL35A RPL36AL RPL37A RPL4 RPL41 RPL7A RPLP0 RPLP1 RPN1 RPN2 RPP30 RPP38 RPS12 RPS14 RPS15A RPS16 RPS19 RPS2 RPS20 RPS24 RPS27A RPS29 RPS3 RPS4Y1 RPS5 RPS6 RPS6KA1 RPS6KA3 RPS8 RRAGA RRAGB RRM1 RRM2 RRN3 RRP7A RRS1 RSAD1 RSBN1 RSF1 RSRC2 RTF1 RTN2 RTRAF RUNDC3A RUNX2 RUSC2 RUSF1 RUVBL1 RWDD2B RYR1 S100A11 S100A12 S100A13 S100A5 S100A6 S100P S1PR1 SAC3D1 SACK1E SACM1L SACS SAE1 SAMD4A SAMM50 SAP30BP SAR1A SAR1B SAXO6 SBNO2 SCAF8 SCAMP2 SCAMP3 SCAMP5 SCAND1 SCCPDH SCD SCML1 SCN3A SCN3B SCN8A SCNN1B SCNN1D SCRN3 SCYL3 SDAD1 SDC1 SDC3 SDC4 SDHA SDHAF3 SDHB SDHC SEC11A SEC13 SEC14L2 SEC23A SEC23IP SEC31A SEC61A1 SEC61B SEC63 SECTM1 SEH1L SEMA4D SEMA4G SEMA6B SEMA6C SEPHS2 SERBP1 SERGEF SERPINB13 SERPINB3 SERPINB6 SERTAD2 SERTAD3 SETBP1 SETD5 SEZ6L SEZ6L2 SF1 SF3A1 SF3B5 SFI1 SFRP5 SFXN1 SGCB SGCD SGK1 SH2B3 SH2D2A SH3BGR SH3GL2 SH3GLB1 SH3TC2 SHB SHLD2 SHMT1 SHOC2 SHROOM2 SIAH1 SIAH2 SIGLEC7 SIGMAR1 SIKE1 SIRPA SIRT1 SIRT2 SIRT4 SIRT5 SKIC8 SLBP SLC11A1 SLC11A2 SLC12A7 SLC14A2 SLC16A10 SLC17A5 SLC19A2 SLC1A6 SLC25A11 SLC25A15 SLC25A20 SLC25A3 SLC25A32 SLC25A44 SLC27A6 SLC28A3 SLC29A1 SLC2A11 SLC30A5 SLC30A9 SLC31A1 SLC35B1 SLC35F2 SLC37A4 SLC38A10 SLC38A7 SLC39A14 SLC39A6 SLC49A3 SLC4A2 SLC52A1 SLC7A10 SLC7A11 SLC7A4 SLC7A7 SLC8A2 SLCO1A2 SLCO2B1 SLIRP SLIT3 SLK SMAD2 SMARCB1 SMARCC1 SMARCD2 SMC4 SMG8 SMPX SMS SMYD2 SNAPC1 SNAPC4 SNCA SNRPA SNRPA1 SNRPB2 SNRPD2 SNRPF SNRPG SNRPN SNUPN SNX17 SNX27 SNX7 SOCS3 SOD1 SOD2 SORCS3 SOS1 SOX12 SOX13 SOX18 SP140L SP3 SPAG1 SPAG5 SPARCL1 SPATA20 SPATA7 SPATS2L SPC25 SPDL1 SPIDR SPOCK3 SPR SPTLC2 SPX SQSTM1 SRD5A1 SRF SRGAP2 SRM SRP54 SRP9 SRPRB SRRD SRRM2 SRSF3 SSBP2 SSBP3 SSR1 SSR4 SSRP1 SSX7 ST3GAL1 ST3GAL2 ST3GAL4 ST3GAL5 ST8SIA3 ST8SIA5 STAM2 STARD3 STARD5 STAT3 STAT5A STAU1 STEAP3 STK17A STK17B STK25 STK4 STMN3 STN1 STOML2 STRAP STUB1 STUM STXBP2 STYK1 SUCLG2 SULT2B1 SUMO3 SUN2 SUPT16H SUPT3H SUPT7L SURF2 SUSD4 SUZ12 SYBU SYNGR1 SYNJ2 SYPL1 SYT13 SZRD1 TAB2 TACC2 TADA3 TAF11 TAF4 TAGLN3 TAL1 TALDO1 TANC2 TANK TAP1 TAPBP TARBP2 TAS2R16 TASOR TATDN2 TBC1D12 TBC1D16 TBC1D4 TBC1D8B TBCA TBCE TBKBP1 TBR1 TBX6 TBXAS1 TCERG1 TCF15 TCF25 TCN1 TCN2 TCOF1 TDG TDRKH TEK TENM3 TENT4A TEP1 TES TESK1 TET3 TFAM TFB2M TFCP2 TFEC TFIP11 TFR2 TFRC TGM2 TGOLN2 THAP10 THAP4 THBS3 THEMIS2 THTPA TIAM1 TIMELESS TIMM10 TIMM13 TIMP1 TIMP4 TIPIN TKT TLE1 TLE3 TLR1 TLR4 TLR7 TMBIM1 TMBIM4 TMCO1 TMED10 TMED2 TMED3 TMEM106B TMEM109 TMEM168 TMEM177 TMEM222 TMEM230 TMEM258 TMEM40 TMEM43 TMEM50A TMEM53 TMEM59L TMEM74B TMEM97 TMOD2 TMSB10 TMX4 TNFRSF10B TNFRSF25 TNFSF15 TNIP1 TNNI3K TNRC6B TNS1 TNS3 TOMM22 TOMM34 TOP1 TOP2A TOP2B TOPBP1 TOR1AIP1 TOR4A TOX4 TP53BP1 TP73 TPGS2 TPI1 TPMT TPO TPRA1 TPRKB TPX2 TRA2B TRABD TRAF4 TRAF6 TRAIP TRANK1 TRAP1 TRAPPC3 TREM2 TREX2 TRIAP1 TRIB3 TRIM15 TRIM28 TRIM31 TRIM36 TRIM37 TRIM9 TRIP10 TRIP11 TRO TROAP TRPC4 TRPM1 TRPV2 TSC1 TSC22D1 TSC22D3 TSGA10 TSKU TSLIG2 TSPAN13 TSPAN14 TSPAN2 TSPAN3 TSPAN4 TSPAN6 TSPYL4 TSR1 TSR2 TSSC4 TST TTC1 TTC19 TTC28 TTC31 TTLL7 TUBA1B TUBA8 TUBB TUBB4B TUBD1 TUBG2 TUBGCP3 TUT4 TUT7 TWF2 TWIST1 TXLNA TXNL4A TYW2 U2AF2 U2SURP UAP1 UBA2 UBA7 UBE2A UBE2D2 UBE2D4 UBE2E1 UBE2I UBE2Q1 UBE2S UBE2V2 UBE3C UBL4A UBN1 UBP1 UBR2 UBR7 UCHL1 UCHL5 UCK2 UEVLD UFD1 UFM1 UFSP2 UGCG UGGT1 UMPS UNC5C UNG UNKL UPF3B UPK1A UQCR11 UQCRC2 UQCRFS1 UQCRQ URM1 UROD USB1 USF2 USP1 USP19 USP22 USP24 USP27X USP33 USP36 USP46 USP47 USP48 UTP18 UVRAG UXT VAMP3 VAMP5 VASP VAT1 VAV2 VEGFA VHL VIL1 VIM VOPP1 VPS11 VPS13B VPS37B VPS4B VPS9D1 VSIG4 VSNL1 VSTM4 VWA1 WAC WASHC4 WDR1 WDR12 WDR18 WDR25 WDR45B WDR7 WDR73 WDR91 WDTC1 WFDC1 WIPF2 WNT6 WRAP73 WSB1 XAF1 XBP1 XDH XPNPEP2 XRCC1 XRCC5 XYLT1 YAF2 YARS1 YARS2 YBX1 YBX3 YIF1A YIPF1 YIPF2 YKT6 YME1L1 YPEL5 YTHDC1 YTHDF2 ZBBX ZBP1 ZBTB11 ZBTB17 ZBTB22 ZBTB3 ZBTB43 ZBTB48 ZC3H11A ZC3H12A ZC3H13 ZC3H15 ZC3H4 ZC3H7A ZC3HAV1 ZCCHC24 ZCCHC8 ZCWPW1 ZDHHC18 ZDHHC6 ZFHX2 ZFP2 ZFP30 ZFP36 ZFP36L1 ZFP37 ZFR ZKSCAN8 ZMAT3 ZMYM2 ZMYM4 ZMYM5 ZNF117 ZNF135 ZNF146 ZNF165 ZNF197 ZNF200 ZNF212 ZNF22 ZNF222 ZNF225 ZNF234 ZNF235 ZNF236 ZNF268 ZNF324 ZNF334 ZNF384 ZNF391 ZNF428 ZNF442 ZNF446 ZNF532 ZNF536 ZNF550 ZNF592 ZNF609 ZNF638 ZNF669 ZNF688 ZNF75D ZNF764 ZNF804A ZNF84 ZNHIT1 ZNHIT6 ZNRD2 ZPR1 ZSWIM1 ZWINT
